Paper: PMC10764533
Gene lists read by software from the paper's tables and supplementary files (Rummagene). Names were converted to human gene symbols, whatever the organism studied; row order is not kept.

Column: 13577_2023_Article_995.nxml--Gene
Caption: Biosystems. The reactions were performed with 5 ng cDNA in a total volume of **2**  Primer sequences used for QPCR experimentsENSG00000186847ENSG00000186081ENSG00000136244ENSG00000206439ENSG00000137462ENSG00000136869ENSG00000232810ENSG00000184371ENSG00000120659ENSG00000164761ENSG00000124813ENSG00000162551ENST00000231061ENSG00000108821ENSG00000148773ENSG00000133110ENSG00000078098ENSG00000106927
Genes (10): TNFSF11, MKI67, TNFRSF11B, TLR2, RUNX2, TLR4, POSTN, KRT5, KRT14, IL6

Column: 13577_2023_Article_995.nxml--Unnamed_3
Genes (16): RUNX2, KRT5, CSF1, TNFSF11, POSTN, MKI67, TLR2, KRT14, ALPL, AMBP, COL1A1, FAP, IL6, TNFRSF11B, TLR4, TNF
